Paper: PMC5438034
Gene lists read by software from the paper's tables and supplementary files (Rummagene). Names were converted to human gene symbols, whatever the organism studied; row order is not kept.

Column: tp20175a.nxml--Gene_symbol
Caption: genes. We listed the 24 top modulated genes (12 upregulated and 12 downregulated) in **Table 1**  Top significantly modulated genes by SLEs exposureCD38RNF182SLAMF7PRF1SH2D1BIGHV3-33IGLJ3IGHV3-38FCRL5HIST1H3IGPR56TGFBR3S100A9CSTACMBLRPS26RN5S399RPL7IL8TUBB4BLY96RPL21S100A8KIAA1324
Genes (20): TGFBR3, RPL7, FCRL5, ADGRG1, CMBL, S100A8, RNF182, PRF1, RPS26, RPL21, ELAPOR1, CSTA, S100A9, SH2D1B, CXCL8, CD38, H3C11, LY96, SLAMF7, TUBB4B

Column: tp20175x1.docx-1-Gene_symbol
Caption: Click here for additional data file
Genes (196): NLRC3, POLR2G, FLNB, EVL, NDUFA8, SYT11, S1PR5, KLF8, CD81, ADGRG1, RPL21, PLEKHF1, ALDH18A1, H3C11, TMC4, GANAB, LGMN, ZNF276, TRIB2, UBIAD1, NSMCE1, ACTR1B, LY96, UAP1, NMUR1, CXCL8, LAT, FTSJ1, H1-4, AHNAK, XBP1, EXT2, DNAJB5, EDC4, ACCS, LTBP3, MTA2, ATF5, LAX1, ZNF749, ALG10, H4C4, MTMR8, GTPBP6, RPS26, PRSS23, SEPTIN1, GPAM, CD38, PLOD3, MARS2, ASXL1, MOV10, PABPC4, RUVBL1, LRRC59, RPS21, SIGIRR, MEX3C, AHCY, SLC35B2, IL2RB, QDPR, RETSAT, GUCY1A1, MCM3, GOT2, GCN1, FAM156A, RAB29, ABL1, F2R, CXCL1, SPON2, ABCC10, PRF1, ABCA2, LYZL1, PORCN, CC2D2B, TMEM109, ATL3, SUN2, NAXE, PLEC, SH2D1B, NOP2, POFUT4, EOLA2, SLC35H1, VARS2, KIR3DL2, ACO1, ASPHD2, RPSA, ELAPOR1, IL27RA, ARL6IP1, ENGASE, SLAMF7, CDK6, ITGB7, CX3CR1, KLF10, NOC2L, MOGS, SMPD4, ARL4C, HYOU1, UBE2G2, GEMIN4, CST7, MLC1, SDHA, DPP7, APOBEC3G, DHRS3, SH2D2A, GZMB, PTPRH, CXXC5, TUBB4B, RUNX3, IFFO2, PAN2, SPATA32, FLNA, GIMAP6, TTC38, GFI1, DDB2, LZTR1, RTL6, SPP1, KCNQ5, ITGAL, FBXO31, TMEM229B, SGTA, H2AC15, TMEM120B, H2AC11, CCL4, MTX3, PTCH1, S100A8, PRPF19, EML3, BCAP31, FCRL5, ZBTB16, HMCES, NCR1, HOXB2, RPL7, ARHGAP42, H2AC4, SHMT2, ZNF69, CNDP2, RNF182, CSTA, APEH, CXXC1, CFAP20, EMC1, HERC2, MRPS18B, S100A9, TBX21, LRP1, TGFBR3, ENTPD7, ZDHHC9, IL21R, ZAP70, GART, NUDCD3, COQ10A, PRPF4, WDR46, NKG7, MATK, GEMIN5, POLR1A, OR6F1, PEX5, EBP, CD247, PCYOX1L, SEMA4C, DDX56, CMBL, PPP2R5D, SGF29, DDOST

Column: tp20175x1.docx-2-Gene_Symbol_1; tp20175x1.docx-2-p-value
Caption: Click here for additional data file
Genes (189): FAM184A, CD300C, SNRPN, HDAC9, ZNF773, ADGRA2, TAFA2, SULT1A1, CRADD, GMFG, SLC25A19, UTP14A, PTRH2, ZFHX3, ZFP69B, BCL7A, CYP4F11, DEPTOR, MAP7D3, PLN, CRAT, PLEKHB1, NDUFAF3, MPND, G6PC3, PLXDC1, ZNF658, AIMP2, IKZF4, LRRC8A, TCN2, H1-0, TCF3, FZD6, CHAMP1, DYNC2H1, GRINA, ERCC6L, CFL1, PNMA8A, C20orf203, ARSB, TTYH3, CCDC159, RPUSD3, CARD19, SP2, LCN2, NDUFAF2, SPTB, DDX41, POU2F1, CRYZ, NAP1L3, CSTPP1, DSEL, ASB14, SHARPIN, IFNA2, YAE1, ADGRA3, PTOV1, MRPS2, ZBTB16, SH3TC1, SLC25A28, P2RX7, CSTF2, RNF187, SH3BGRL3, WDR74, MUL1, OCEL1, HK1, COLQ, RNF123, MCOLN3, ACVR1C, FLVCR2, CCDC122, ST6GALNAC4, HSPA1B, POP4, PLPP1, TXLNB, CAPN5, HLX, ZFP28, BIVM, UBALD2, ZNHIT1, CC2D2B, ZBTB5, DBP, PMCH, IGFBP7, NFKBIB, MYO1C, SLC3A2, LSS, TMTC1, ST14, CDC42BPB, FBLN2, UPF3B, TMEM144, MOAP1, HPCAL4, CHAF1B, POLN, TMEM17, FAIM, COX5B, SULT1A2, EYS, NETO1, NID1, PFN1, CSTA, STXBP1, CHMP2A, AFDN, PRKCZ, DDX43, COQ6, PRAF2, KIAA0825, TCOF1, SRRM1, CCDC124, GPX2, GCHFR, MPHOSPH10, TNFAIP6, YIPF3, ZCRB1, SHTN1, HDIP1, ZNF213, LUM, RBMX2, EPGN, ZDHHC3, COA8, WEE1, POLR1A, XRCC1, C11orf24, HERC2, TEX26, NLN, TDRD12, TIFA, FILIP1L, PER2, SLC9A7, SERPINB8, RDH10, CHN2, DUSP16, PRR5, RNF126, SNRPE, SPATA31G1, CLN8, DMAC2, MAST4, REM2, RPP38, H4C12, SGMS2, PPFIBP2, HLA-DRB3, MICAL2, FICD, PEMT, SHISA7, FBXL12, YY1, KIAA0408, ARHGAP29, SPINK1, ZNF653, NFE2L3, ZNF470, SDHD, PER1, PTPRM, LIN7B

Column: tp20175x1.docx-3-Gene_Symbol_1; tp20175x1.docx-3-p-value
Caption: Click here for additional data file
Genes (308): PDSS1, WBP1, HSPA6, TAF8, ZNF333, RGS21, MTRES1, SPG7, P2RY6, HSF2, FRRS1, GLUD2, DUSP28, WDR86, FRAT2, RXYLT1, SYDE2, ASCL5, SHH, CLEC12A, IQCF2, DGCR6L, CASZ1, FKBP5, KCND1, RCVRN, LRFN1, PEX6, TAS2R50, AK5, ASCC1, SLC38A7, CEACAM19, H2AC15, ETS1, WWOX, GPR63, POLR2F, KIF3C, CHRDL1, SLC10A5, MMP24, THBS1, NLE1, C1orf74, CFAP54, SHROOM2, SARM1, LARGE2, CNTNAP5, TSSC4, KBTBD6, KRTAP19-6, INCENP, EEF2KMT, KDM5D, SLC20A2, EXO5, UTY, PAGE4, PER3, FCRL5, RNF144A, DPEP3, OTUD7B, PPP1R14A, ATOH7, TEX101, HSPB9, NCBP2L, CLEC4E, CASKIN1, UPF3A, ZNF35, FAM47A, CDKN2A, CSAG1, FANCC, YWHAH, RRS1, SOWAHD, IL7R, INSC, CFAP70, VSTM1, PDE4DIP, CDH2, KRTAP27-1, HTR3B, NMB, NUDT9, GATA2, BTG1, CARHSP1, TRIM69, CXCR4, CERS4, TSPEAR, POLR3GL, ZNF610, CLEC12B, ISL1, ZFP69B, ASL, PRICKLE1, TGFB2, CHSY1, THAP8, NFKBIA, EIF5AL1, TLE5, FBLL1, SHCBP1L, DUSP1, WARS2, PER1, EIF4A1, NUDT4, PXYLP1, FARP2, PIGG, KCTD6, PSKH2, ST8SIA1, AVEN, SPAG1, OR5T2, CFAP251, POLR1H, THEM4, TYW5, OLA1, HAVCR2, POLR1A, ZNF362, MAPDA, TPRG1, UBE2D2, DSEL, SOX14, ZBTB17, RWDD2A, KDM4D, GNG7, TUBB8, SPC24, USP9Y, FAM174A, SIRT6, OSM, KRT37, CD101, GPR68, FDX2, QRICH2, LGALS3, RILPL1, ZGPAT, WFIKKN2, CLP1, GON7, UQCRFS1, SST, GSAP, PTPRT, LAMTOR4, TNFSF8, GNAI1, MYCBP, ZNF879, PIGW, VCAN, NT5C3B, OGFOD1, WNT7B, EFCAB12, DMRT2, GSDME, SPMIP3, PHLDA1, CITED4, PF4V1, QTGAL, ABHD8, SUN1, SPATA2, XKRX, MYLK2, SOX18, SOAT2, TNFAIP3, DDIT4, FKBP2, UBE3D, GRB10, XG, RNASE9, ZNF468, TXNIP, TMEM86B, ITGB8, CIMAP3, ADORA3, IBA57, KHK, IGFBP3, STX8, ZC3H12A, ZNF778, ITSN1, FRMPD3, WLS, AKAP1, SLC35A2, ATRN, CHRNA10, DOK4, RPS4Y1, GALNT14, RNF144B, HEATR3, NXT1, CELSR1, IDO1, TCP10L, ZFY, NCAM1, SLC6A4, CALCB, SLC22A1, PIK3R3, MS4A13, CD69, KRTAP13-3, CAMK1, SSPN, NDRG2, BRK1, LAIR1, KPLCE, TRADD, ZNF571, AVIL, BEND4, SPIC, POTEE, EIF4B, SORT1, KLF9, ZBTB16, LRRFIP1, ACER3, NPY5R, ADAM23, ZPBP, DCBLD1, ITGB4, KAZN, SDC2, MCF2, TSPYL5, FMOD, KCNH5, COL8A1, TSC22D3, LNX2, MYOM1, CD19, MAP1LC3A, AREG, MYC, SESN2, WDR25, OTX1, IHH, HSD11B2, SQLE, MXD3, AFF2, ZNF597, FBXO32, DEFB112, CDT1, CLEC6A, COPS8, H1-6, RBMXL3, ENO1, NUDT13, SCP2, MKS1, GIMAP2, ANKRD39, BMX, SESN1, LRRC63, MANEAL, MYOF, DHRS13, CPLANE1, MT-ND5, DNAH7, TXK, AKR1C3, CXCL1, SPTLC3, AKR7L, UNKL

Column: tp20175x1.docx-4-Gene_Symbol
Caption: Click here for additional data file
Genes (391): TPX2, SNX7, RRP12, FUOM, TERB1, ITGA8, BLOC1S4, CFAP20, MICU3, HNRNPK, MACC1, GHDC, NOXRED1, GNAO1, RAB3IP, UTP25, ABLIM1, DPAGT1, PANX1, POF1B, RAPGEF6, MNS1, SLC7A1, EDAR, RPL13A, DYNLT2B, CLEC1A, RUSC2, G3BP1, FARP2, PRDM15, TFPT, C7orf25, PVALB, AGPAT1, LMO7, SLA, DCLRE1B, CIAPIN1, TAS2R40, SCN7A, INTU, PIP4K2B, SCML1, TUBB4A, NFS1, GDPD3, HPR, SART3, BTNL8, CHCHD10, GLMP, TYW3, HS1BP3, SLC71A2, SLC2A13, TRMU, TMPRSS11B, AQP1, ARHGEF5, IPO5, ERCC6L, HBA1, KIR3DL2, TIMM50, ACP1, SYNPO2, CHMP4A, DAZAP1, MS4A3, PCSK1N, IL24, EPN2, CRYGC, ADAM18, KCTD9, BOP1, ADAM21, CPNE1, SLC11A1, ASIC3, IRAK2, RBKS, SGTB, NUCKS1, UBQLN4, SLC35E3, SLC26A8, EIF3B, SRSF4, SLC25A19, CHMP7, LEAP2, NUDC, NCF4, TRIP10, MEDAG, TMSB4X, HDC, GALNT12, PRICKLE4, RUNX1, FOSL2, TPM3, FSIP1, C3orf62, ST6GAL2, WDR5, RHAG, PLCH1, SLC2A3, ALOX5AP, MMAB, ARHGAP44, VGLL3, KIF3B, DAPK2, SHKBP1, HNRNPM, HEATR3, RITA1, PERP, RAB42, S100A12, LAIR1, BLOC1S6, PPP1R37, DPEP3, TXLNG, CYP2C18, USP11, NSUN5, DMRT2, CHI3L2, LILRA3, FBXO31, CEP41, ACVR1C, OR6K3, DOCK10, HEATR6, WHR1, SLC16A4, CTCF, CSF1, EFCAB10, SPINT2, PHKA1, RGMB, SDHA, CRYGS, SYK, LRG1, KCNE1, ACTR2, FBXO16, PKD2L2, TULP1, PDK1, SLC26A11, NYNRIN, OGFOD2, RGPD5, RNFT1, IFI6, PPP1R16A, MIEN1, FOXP1, FBXO41, YIF1B, LYSMD4, RHOH, FN3KRP, APBA2, NAA30, CRTAM, NFKB2, SPTBN1, REST, TCIRG1, POLR1E, ANPEP, PA2G4, CD1D, KIR3DL1, EXOC3, HNRNPA3, STOM, NDFIP2, TNRC18, SLC7A6, IFNA8, CDV3, ATP1A1, OR13H1, ABL2, LOX, SFI1, AHCYL1, MLLT3, COG8, CCDC170, GFOD1, ACAD10, U2AF1L4, CACNA1E, PTPMT1, UTP14A, HPGDS, TBX19, SELENOH, YAE1, MCM4, SPRR2B, KIR2DL4, IHO1, SHCBP1L, CD177, RAB1B, MNX1, YIPF4, DDX5, DNAJB5, PLPPR2, AOPEP, TTC27, TARDBP, DNAJC25-GNG10, CDIP1, PSG2, RRAS2, PI4K2B, GNAS, ESYT2, GPAM, NUDT9, KCTD21, PLPP1, OSBPL10, CRHBP, PLPPR5, ERCC3, TMEM205, FCRL5, CCS, PLSCR4, LILRA5, CTNNA3, CNOT10, PLD3, GSTP1, SLC22A16, KMT2A, SARAF, AP5B1, QPCT, NAIP, PHC2, TSKS, CD14, DRICH1, NFKBIE, HMGN2, INPP5B, ARHGAP23, COA7, UBE2K, SLC19A1, ADH1A, SDR42E1, KIAA0319, RNASEK, SPDYE1, TOP1MT, GTF3C4, KNOP1, CNKSR2, OR5K1, FOXO1, PRPF3, ENPP3, NBEA, HOXA3, ADGRG3, DHRS7B, GPX3, KIR3DL3, SERF1A, IL1A, EPS8, SMIM29, BTG4, SYNCRIP, RRP15, MEF2A, TMED3, ADGRA3, PLP2, SLC67A1, FBXW10B, SNRPE, APBB1, MIA2, UFSP1, TRIM3, HMCES, PTPN13, TARBP1, CRADD, SPAG16, EIF4E3, ENTPD6, TRIM28, CCNYL1, NELL2, CCNG2, POMZP3, EYS, FSCN1, RGPD4, PTGFR, ARMC2, ABCC2, COMMD5, RPL39L, DNPH1, UFM1, PRPF6, H1-0, MEST, RIPPLY3, RNF5, PNPLA1, TSPAN4, GLYATL1, RPL26L1, SPACA9, SMS, DYNLL1, BACH2, IFT54, GALNT2, STK11IP, CCDC166, HNRNPD, TCP1, SKP2, PCDH12, MAPK3, PRKAB1, OR2A4, CAPRIN1, PAM16, LRRC8D, LPCAT4, RBMY1B, UNKL, ADD2, H2BC15, SLC25A44, ANKRD30B, KRTAP20-1, SLC25A33, IMP4, PITRM1, GAPT, DGCR6L, ABCB10, OR6C6, GOLGA7, WAC, TRUB2, CST3, PCNT, BZW2, ALDH3A2, AARS1, AGBL5, TTC12, FANCE, JMJD6, PIK3IP1, SYNGR2, BTLA, RGS3, SNRPB2, TMOD4, B3GNT8, JHY, MS4A2, TMEM161B
